Paper: PMC9795759
Source: Rummagene, which extracts columns of genes from supplementary tables. Genes are given as human symbols even where the study used another organism, and not in the table's order.

Column: 40478_2022_Article_1499.nxml--Gene_symbol
Caption: in SD patients as compared to controls (adjusted P-value < 0.01 and ± 0.3 log**2**)  The top 25 proteins with significant differential abundance in semantic dementia patients versus controlsEPPK1CPDCTNNB1FHL1CSRP1SEPTIN7PSAT1SCRIBCLUCTNND1ARSBHSPB1HIBADHRAB12ADH5AK1CAMK2DCFDP1ESDGNAI2
Genes (20): HIBADH, CPD, GNAI2, CFDP1, ADH5, CAMK2D, SEPTIN7, EPPK1, PSAT1, HSPB1, CSRP1, AK1, CTNND1, SCRIB, FHL1, CTNNB1, ESD, CLU, RAB12, ARSB

Column: 40478_2022_1499_MOESM2_ESM.xlsx-Table_S6_PPI_SD-Supplementary_Table_6_Protein-protein_interactions_extracted_from_STRING_of_all_proteins_with_differential_abundance_in_SD_n_151; 40478_2022_1499_MOESM2_ESM.xlsx-Table_S6_PPI_SD-Unnamed_1; 40478_2022_1499_MOESM2_ESM.xlsx-Table_S6_PPI_SD-Unnamed_9
Caption: subjects (Table 1). This allowed quantification of 37,465 peptides per sample on average (range 30,046–43,**2**)  Additional file 2. Fig. S1. Principal component analysis on peptide level. Fig. S2. Coefficient of variation (CV) on peptide and protein level. Fig. S3. SynGO enrichment analysis on all 151 deregulated proteins in SD. Fig. S4. Clusters of interacting proteins following PPI analysis. Fig. S5. Flowchart of comparative analysis. Fig. S6. Immunoblots of three selected proteins related to the cadherin-catenin complex. Fig. S7. Immunohistochemistry of N-cadherin in SD patients compared to controls
Genes (68): HSPA1A, EZR, CAMK2D, PGM5, JUP, FABP5, HSPA6, CTNND2, HSPA2, CD44, GNAI2, ISYNA1, ACAA2, PGM1, GFAP, TPRG1L, PSAT1, PRDX6, CTNNB1, BCAN, LAP3, TAGLN3, GRIN2B, SEPTIN7, CNTN1, TNR, PYGB, GAA, ATP1B2, CTNNA2, CAB39L, HNRNPD, RAB12, GNA13, SEPTIN9, SEPTIN2, PLEC, CTNND1, CDH2, GPM6B, CKB, DDAH1, RHOC, GPR37L1, ADH5, HSPB1, HSP90AA1, PRDX1, AHNAK, PHGDH, GNB2, SLC3A2, ECHDC1, GSTP1, DBI, SEPTIN6, HIBADH, PLBD2, CRYL1, GNB4, SQSTM1, ILK, VIM, VCAN, MSN, ATP1A2, ESD, UBE2L3

Column: 40478_2022_1499_MOESM2_ESM.xlsx-Table_S10_PPI_TDP-43-Supplementary_Table_10_First_shell_protein-protein_interactions_of_the_queried_protein_TARDBP_encoding_for_TDP-43_extracted_from_STRING
Genes (122): RBM39, SAP18, ERH, NUDT21, NAA50, PRPF19, DDX39B, U2AF1, DNAJC8, PTBP1, MATR3, HDAC6, SNRPF, NACC1, CPSF6, SRRT, PSME3, SNRPD1, PDIA3, HNRNPF, PCBP1, DHX15, EIF3G, HNRNPA0, XRCC5, ELAVL1, NDRG3, NDRG1, TARDBP, BCLAF1, SRSF7, KHSRP, IRAK2, RACK1, EWSR1, HNRNPC, ILF3, IRAK1, ALYREF, RPS20, LSM3, HNRNPR, THOC2, SF3B1, EFTUD2, SUMO1, HNRNPM, HNRNPA2B1, EXOSC10, GLE1, ATXN2, SNRPE, RBMX, PSMA6, HNRNPAB, HNRNPL, PHF5A, PRKN, EXOSC2, SNRPA, SF3B6, HNRNPA3, SRSF3, SARNP, HNRNPA1, CHTOP, RPSA, MBNL1, MFAP1, ILF2, SNRPD3, SNRNP70, CTNNBL1, PCBP2, RTRAF, U2AF2, DNAJB1, SF1, MAGOH, SMU1, ATIC, FUBP1, SRSF1, SYNCRIP, ACTL6A, HNRNPK, HNRNPU, SSB, NONO, PABPN1, RUVBL1, SRSF6, HDAC1, FLNB, PDCD6, KHDRBS1, GMFB, DHX9, RBM14, SNRPD2, SAFB, HNRNPH3, TAF15, CDC5L, RANBP1, HSP90AA1, FUS, SF3B5, SFPQ, RPLP2, HNRNPH1, EXOSC7, EIF4A3, TAF4, CSTF1, TRA2B, TIAL1, SNRPG, NAA10, DNAJB2, UBQLN1, HSPA4

Column: 40478_2022_1499_MOESM2_ESM.xlsx-Table_S10_PPI_TDP-43-Unnamed_1
Genes (121): TAF15, DHX9, NAA10, HNRNPAB, FUBP1, SNRPD2, RUVBL1, HNRNPR, NDRG3, XRCC5, VCP, SUMO1, CHTOP, HNRNPK, ZNF326, LSM3, SNRPF, RBM14, SNRPD1, XRCC6, EXOSC2, RACK1, KHDRBS1, ILF2, SNRPE, IRAK2, SRSF7, EIF3G, SAFB, HNRNPU, NONO, SFPQ, SNRPD3, ILF3, DNAJC8, HNRNPM, SNRPG, TARDBP, PDIA3, EXOSC7, HSP90AA1, TAF4, SYNCRIP, HNRNPA1, RBMX, MAGOH, HNRNPC, TRIP13, RPLP2, CPSF6, HNRNPA0, SARNP, PDCD6, RTRAF, NDRG1, TDG, EWSR1, EXOSC10, SF3B6, EIF4A3, FUS, HNRNPA2B1, HNRNPH1, XPNPEP1, U2AF1, SMU1, SRSF1, PSMA6, RPSA, SSB, PRKN, MFAP1, NAA50, MBNL1, SRSF3, TIAL1, DHX15, U2AF2, UBE2I, PABPN1, HDAC1, HNRNPL, SF3B1, PCBP2, DDX39B, HSPA4, NACC1, EFTUD2, HNRNPF, PHF5A, UBQLN1, ERH, BCLAF1, SRSF6, THOC2, HNRNPH3, MATR3, HNRNPA3, IRAK1, SAP18, RBM39, KHSRP, SNRNP70, PTBP1, UBQLN2, PCBP1, CTNNBL1, PSME3, CDC5L, UBE2E3, TRA2B, SF3B5, SRRT, SF1, GLE1, NUDT21, ELAVL1, RPS20, SNRPA, XRN2, PRPF19

Column: 40478_2022_1499_MOESM2_ESM.xlsx-Table_S10_PPI_TDP-43-Unnamed_11
Genes (131): SMU1, DDX39B, HSPA4, EIF4A3, PCBP2, SUMO1, HNRNPC, ATIC, SF3B5, NUDT21, SNRPG, PRKN, EFTUD2, SRSF3, DNAJB2, MATR3, RPLP2, DHX9, LSM3, HNRNPAB, RANBP1, RBM39, HDAC1, UBQLN1, ELAVL1, TRIP13, PTBP1, FUS, DNAJC8, TAF4, PSMA6, RPSA, ALYREF, TDG, SF3B1, HNRNPH3, SNRPD2, EWSR1, RBM14, HDAC6, GLE1, HNRNPR, IRAK2, ACTL6A, HNRNPM, SSB, MFAP1, RPS20, FLNB, EXOSC2, SF3B6, HNRNPA2B1, NAA50, U2AF1, CDC5L, PDCD6, ZNF326, CTNNBL1, NDRG3, SNRNP70, PABPN1, BCLAF1, MAGOH, PHF5A, IRAK1, ILF3, EIF3G, HNRNPF, SNRPE, NONO, CSTF1, HNRNPA0, NDRG1, HNRNPA3, SNRPD3, XPNPEP1, VCP, TRA2B, UBE2E3, MBNL1, HNRNPL, HNRNPA1, UBQLN2, RUVBL1, XRN2, THOC2, SNRPD1, ILF2, RACK1, PDIA3, SAFB, TAF15, EXOSC10, FUBP1, TIAL1, XRCC6, SNRPA, SYNCRIP, DNAJB1, CHTOP, PSME3, UBE2I, KHDRBS1, SFPQ, U2AF2, PRPF19, SRRT, CPSF6, SNRPF, DHX15, ERH, HSP90AA1, HNRNPK, PCBP1, SRSF1, ATXN2, RTRAF, HNRNPU, XRCC5, EXOSC7, NACC1, SRSF6, SF1, KHSRP, SRSF7, HNRNPH1, SAP18, SARNP, RBMX, GMFB, NAA10
